Gene lists read by software from the paper's tables and supplementary files (Rummagene). Names were converted to human gene symbols, whatever the organism studied; row order is not kept.

Genes (8): AASS ABCA13 ACE2 CYP2C18 KLF5 LCN2 TSPAN3 UGT1A6
Column: main.nxml--Gene_name
Caption: potential biomarker and other co-expressed genes also potentials biomarkers in COVID-19 infected lung cancer (**Table 3**)  The fold changes value on common co-expressed genes in lung cancer patients from the Oncomine databaseNormalACE2LUSCUGT1A6KLF5ABCA13TSPAN3CYP2C18LCN2AASS

Paper: PMC7831469
